Paper: PMC9605205
Source: Rummagene, which extracts columns of genes from supplementary tables. Genes are given as human symbols even where the study used another organism, and not in the table's order.

Column: fmolb-09-977280.nxml--EMT-related_targets
Caption: to tissue-specific protein, altering the post-translational modification to induce the protein ubiquitination and degradation (**Table 2**)  LncRNAs and their associated transcription factors in the regulation of EMT-induced metastasis in gastric cancerPDK1SP1c-Myb and BCL-6E2F6ZEB1SALL4SLUG and TWISTOCT1HIF-1αRUNX1HMGA1SNAILSLUGZEB2, TWISTOCT4, SOX2 and NANOGYAPE2F1USF1ZEB1/2FOXP1TEAD4SNAI1FOXM-1NFIBSp1TWISTZEB2
Genes (17): E2F1 E2F6 FOXP1 HMGA1 NFIB PDK1 RUNX1 SALL4 SNAI1 SNAI2 SP1 TEAD4 TWIST1 USF1 YAP1 ZEB1 ZEB2
